Gene lists read by software from the paper's tables and supplementary files (Rummagene). Names were converted to human gene symbols, whatever the organism studied; row order is not kept.

Genes (10): SLC6A14, TPBG, MUC1, CLDN18, MUC13, GJB3, VSIG2, MSLN, CEACAM6, MUC3A
Column: NIHMS2113382-supplement-1.pdf-0-CEACAM5

Genes (1757): RBIS, DGCR8, RFK, ALG1, TAF7, LARP6, TWF1, TSPYL5, PCF11, PGAM4, PPP6C, EEFSEC, NOB1, MRPL54, MED23, DHX35, AARS2, CIAO2A, PSMB5, KMT5A, UBA5, SRSF6, AGAP5, CCNC, AP2M1, CEP85, TLK2, HSD17B12, TRMT10C, MRPL28, HUWE1, ZC3H13, DBF4, TXNRD1, TRAIP, ZRSR2, CHTOP, MRPL44, PKN2, SEC16A, IPO5, GTSE1, TM2D2, SLC25A10, YTHDC1, DR1, SSBP3, TM2D1, CUL1, PEX6, CIMAP3, FIS1, DPH6, KAT7, RCOR2, SMG6, DHPS, ZNF730, CDCA3, ATP6V1F, COA7, SPRING1, INTS13, KIF14, RBM4, MRPL37, NELFA, MED18, CYC1, DPPA2, LCE2A, KLHDC8A, PFDN1, DPH1, DNAJA1, RAD51, AGAP6, PDCL3, NOC2L, EPC2, E2F1, SMARCE1, VPS35, PRORP, NCOA6, MAGOH, SAMD4A, RBM12, ZRANB2, OXA1L, EXOC1, NUDC, KRT10, RPP21, COA5, PKM, CACYBP, MFN2, RPP30, MRPS11, ZFP69, GFM1, NSUN4, GOLGA8R, NME2, UBR5, EPOP, HAX1, FAM50A, ARHGEF5, RTCB, EIF1, PARN, TAF3, PDCD6, TOMM20, LAMTOR3, GRHL2, MRPL39, PAGR1, CHMP1A, GAPDH, WARS2, MIS18BP1, C19orf53, IDH3A, CCNB1IP1, ADAR, AFG2A, MRPS23, IGLON5, GPAT2, DEFB129, TMEM183A, POGZ, EDC4, MRPL32, MICOS10, BPTF, HSPA8, RRP9, TRMT61A, RPN2, UQCRC1, YWHAZ, ASPM, GEMIN2, KRT8, UBA6, USP7, METTL16, RBBP6, COX7B, SKA2, UBE2D3, DDX3X, SCAF1, CITED4, PGK1, WDHD1, ARID1A, H2AJ, SMG7, STAMBP, ACO2, ELOVL1, TRIM37, ITGA3, TRAPPC11, TIMM8A, NDUFAF3, LSM10, SAMD4B, KTI12, KRABD5, RFC1, HSPA14, ZC3H18, RAD9A, CFAP20, TAF1D, NDUFA8, CAD, CHMP7, TMEM167A, KANSL2, ARID2, VARS2, TTI1, NAA35, NRBP1, SRCAP, OSBP, CLK2, NCAPG2, MXRA7, GMNN, MVK, SRPRA, ZNF317, DCTN2, EHMT2, EIF3J, MCMBP, IPO9, TMEM230, STRIP1, DAP3, RBM19, TNS3, TCERG1, POLR1G, SYVN1, EMC4, NAA15, CUL3, CRYGD, PRDM10, SMC5, RBM48, RAF1, WASF2, CTBP2, USP10, AP2S1, KCMF1, UFC1, TUBGCP5, NKAPD1, NCAPH, PPIAL4G, ATP5F1C, DDX39B, NDUFB10, WDR48, TINF2, ZNF236, ATP1A1, BAZ1B, HJURP, PPP6R3, RINT1, LUC7L2, ATP6V0D1, MLX, LTBP3, PRKRA, NUP35, RPRD2, NFRKB, GOLGA6B, HIKESHI, THOC6, RAD1, SUPT4H1, KPNA2, NAA25, SP1, NDUFA2, METTL1, PDS5A, ORC1, MBTPS1, MAX, EXOSC1, PPP1R12A, TIMM10, PTCD1, MEAF6, ATP5PD, CAPZB, RAP1B, KCNJ9, SLC25A3, SRFBP1, UMPS, YME1L1, VPS29, DCP2, TWNK, SIN3A, FOXM1, RTRAF, CENPP, MT1B, TXNL4B, UXT, HMGB1, CDAN1, EIF4G2, APC, COX4I1, ATP5F1B, PA2G4, PARS2, ALG13, UBE2Z, FNTB, BDP1, RAB6A, H2AC16, TIMM44, EXOSC9, COG3, NEMF, TAF2, HEXIM1, METTL17, MAD2L2, SRBD1, TIMM17A, PNPT1, MRPS22, KIAA1143, MRPL57, WDR24, ZNG1B, ATP6AP1, MEN1, NUP153, MTRF1L, POLA1, MRPL47, LAMTOR2, MARS2, TEAD1, NOPCHAP1, TEN1, TPI1, STN1, ORC3, GNPNAT1, GON4L, SLC25A26, H2BC9, BNIP1, POP4, BCS1L, PC, BET1, TAF12, SRP14, NMNAT1, ORC4, MRPS27, UTP6, PARD6B, H2AX, COX6A1, DCTN3, SMARCA4, NDUFB7, EIF2AK4, MTG2, HIRA, AK6, PRCC, JUNB, SNAP23, CNOT7, RABL2A, MRPS18C, RRN3, CELSR2, RBM42, VPS45, RTEL1, HAPLN2, MIOS, PRP4K, MED26, LIN52, DHFR2, ELAC2, HEMK2, GCN1, CTC1, DNAJC9, POP7, CENPM, NDUFS2, RABGGTA, NDUFB4, TRIM61, WLS, ELMO2, OPA1, NELFCD, TUBA1B, TSEN54, SDHAF2, RNF8, ARGLU1, ZNHIT6, CNN2, PPP2R3C, WDR36, GTF2H1, POTEI, TPX2, INTS12, IRS2, APH1A, GNL3L, MED7, ATL2, NSMCE4A, DOLK, KATNB1, C1orf122, NAE1, PPAT, H2BC14, YRDC, CDK2, CHMP3, CLTC, GSDMA, ELOF1, RMI2, CREBBP, CEPT1, STK11, MNAT1, GATAD2A, TAF13, CIT, HNRNPR, LENG8, ACOX1, FDX1, GLMN, BCAP31, ARMC5, FADD, GTF3C3, HAMP, MBTD1, PPP1R14B, NFYA, FOXD4, DHX9, CUL2, CEP131, ELOB, UFM1, TIMM13, H3C8, ATXN7L3, FXN, PTCD3, MRPS21, NFATC2IP, ENO1, PIP5K1A, VPS37A, MASTL, TMX2, LRRC37A3, FCGR1A, MPHOSPH10, CAP1, SPRYD4, CEBPZ, MRPS18A, SYF2, XPOT, ZNRD2, IGF1R, NDUFS3, MRPS10, HUS1, DOLPP1, PPRC1, ZNF143, TOE1, SEC63, MT1H, CENPF, FDPS, HSCB, AKR1B15, CYCS, FBXO42, LDHA, MCM10, CLASRP, MRPS6, PDCL, PFDN5, TSC2, CACNB3, TIMM23, WAPL, NOM1, CINP, TRIP13, SUPV3L1, XYLT2, H2AC17, NDUFS8, NACA2, TRAPPC5, VPS4A, NUDCD3, TACC3, ZBTB17, NAPG, SBDS, HNRNPA1L2, MMS19, CHCHD2, CNOT1, PTBP1, RNF123, TCOF1, THG1L, RAB10, HMGCR, ENY2, PNKP, RELA, AHCY, TUBB, RMI1, ERBB2, USP9X, NUP98, BAK1, IFNL2, C1QTNF4, HNF1B, SLC4A7, HMGA1, DIMT1, TEX10, EARS2, MRPS31, RNF40, SLC39A10, DPH5, CNPY2, ZNF284, METTL3, DOHH, BUB1, THAP12, TBCD, MPRIP, C16orf86, BTAF1, RHOA, NAA20, GAK, NELFE, MSL1, SGO1, RTTN, CDK4, B3GAT3, VHL, SAP130, SOX9, TUBGCP6, POLR3E, PRPF18, SPICE1, TFAM, RCOR1, CARM1, CHMP4B, MRPL50, NUP50, BIRC6, ZFC3H1, ARF1, PITRM1, UBE2C, BMPR1A, SDHD, TOP1, BCCIP, ABT1, MYBBP1A, PPARGC1B, XRN1, NDUFA6, SINHCAF, MED9, VPS53, EXOC4, SLMAP, OLFML3, GET3, ELAVL1, VPS33A, WAC, CBLL1, BRAP, HAUS8, ESRRA, EXOSC7, MED19, AAMP, ANKRD11, AIRIM, WDR73, GFER, GTF2F2, CRKL, PYM1, TFDP1, UGP2, MYO1H, SFTA2, YAP1, LRPPRC, SPAG5, MRPS14, INO80, PPP2CA, EFL1, NUP58, PI4KB, GPKOW, GRB2, SRP68, ARFRP1, RPL36A, MRPL2, H2AC6, ATP5F1A, TP53RK, TYMS, TRIT1, CYP4F11, NOLC1, XRCC5, HSPA13, STAG2, SYS1, IFITM2, MRPL55, YBX1, GEMIN4, BCL2L1, GABPB1, NELFB, MUC20, TAF1B, LETM1, DLST, LONP1, RBM28, SOD2, PISD, CMC1, LAS1L, UBC, EIF4B, SCYL1, DDA1, TFIP11, RNF14, NDUFAF4, NDE1, HSD17B4, PFN1, MYRF, RNF168, VBP1, CLCC1, CENPI, NCAPH2, TELO2, FARSA, MED24, MAEA, RGP1, PPCS, PCM1, ARF4, MRPL21, UBE2L3, CEP97, CHCHD4, RANBP1, SARS2, PPP1R15B, UNC50, SLC7A6OS, PPIL4, RBM15, ZNF676, MIX23, NUMA1, USP8, SRSF10, SRF, TTC4, NDUFS5, UBE2H, MRPL34, NKAP, GJA3, TIMM9, ERCC3, ATP5PF, SPTSSA, ZBTB7A, NOP53, MRPS2, FDXR, SLBP, SPDYE1, RNF20, ZNF574, ELP5, MED16, SFSWAP, DSTN, DNMT1, ASNS, MTOR, ANKRD65, ELP6, GTF3C5, ASF1B, RICTOR, CIAO1, KANSL1, TCP1, STX18, GMPS, PCBP1, SOX10, SMS, H2AC8, EIF1AX, MARK2, DHODH, UQCRC2, TDG, EXOC3, SMR3B, TCF7L2, INTS5, SNF8, FBXW11, PPIE, PPP1R8, FBLIM1, EIF5B, TMEM242, ITGB5, TUBG2, PTPA, AATF, YWHAE, PPP2R1A, PPA1, CCDC59, UAP1, NGDN, MRPL20, YEATS4, MRPL36, MRPS17, EXOSC10, SREBF1, NDOR1, LRRC37B, MED27, PPP2R2A, PLRG1, ELP4, ASH2L, CRIPTO, DNTTIP2, NXT1, NCKAP1, MSTO1, SMARCA5, ARPC3, TSC22D2, CA5A, RHOQ, ZNF217, DRG1, EIF4E2, REV3L, LIAS, MRPL41, COG7, MRPL4, CENPH, FZD5, MRPS24, LCE5A, CENPA, C17orf58, HEATR3, PAXIP1, MAPKAP1, CENATAC, CHORDC1, RILP, BRAT1, ZCRB1, CTPS1, RBM33, SUDS3, DPY30, NDUFA9, UXS1, THAP1, HRK, GART, OTOP1, ARHGAP23, SLC20A1, CSTF1, NAMPT, PSMD4, PTMA, POT1, PPARG, DHX38, ZWINT, WWTR1, GTF3C2, CLSPN, DHFR, PPP1CA, ARHGEF7, COG1, MRPS7, HNRNPUL2, NASP, EAPP, MED1, RNF113A, ACTR6, PPME1, BACC1, SSX5, ATP23, NACA, COIL, COG2, ACLY, MED10, VRK1, PDCD5, TEX44, PTTG1, NOC3L, RIC1, TAMM41, PYURF, ZFP36L1, PEF1, LTV1, UBE2M, NPAT, CCDC137, TBP, MRPL27, SETD2, ENDOG, VPS41, CDIPT, IFITM3, PCNX3, CDC42SE1, RPL7L1, UQCRQ, AQP7, FBXO11, SP2, RPUSD4, SPRR2G, FPGS, ICE1, ZNF658, COX6C, CSTF3, NHLRC2, TSFM, EIF4G1, FUBP1, SMG5, TTK, SDHB, NBAS, MCL1, METTL15, RBBP8, STRAP, PMPCA, VPS18, TNPO1, ZNF687, SLC25A38, XPO5, GTF3A, ATIC, ZNF407, COPS3, COG4, DDX52, GFPT1, SERBP1, TIPRL, ATP6AP2, TMA7, BUD13, COA6, ILK, FLII, FGFR1OP2, CKS2, RBM18, TRUB2, WDR1, CHKA, LIN54, HNRNPA1, MAPK1, GPATCH1, NMT1, TRPM7, MRPL13, RRP1, NSL1, CSNK1A1, BAP1, GPR61, AASDHPPT, DHX29, PRAC1, RPRD1B, LAMTOR4, ENSA, CCT6A, PI4KA, NFYB, VEZT, PSMG1, MIS12, SCD, DPM2, MRPS26, SIGLEC11, MTCH2, CAMLG, EXOC5, PPIL1, NDUFAF8, PAICS, MRPL33, SETD1A, CEP192, GPX4, HSD17B10, RPL9, CTNNB1, TUBE1, YTHDF2, UBE2J2, MRPS5, MED15, SUMO2, NR2C2AP, MBTPS2, RPL28, OIP5, PHF12, SUGP1, CIAPIN1, RMND5A, MRPL49, KDM8, LARP1, CDCA5, NDUFC2, PPP1R7, TOP3A, WDR25, DENR, USP37, ZNF141, SSBP1, GTF2H3, LAMTOR1, TRNAU1AP, ZMYND8, TIPARP, TAF6L, ATRIP, CDK12, FASN, RARS1, JAZF1, SNRPB2, ACTR1A, ACIN1, PTAR1, TAF1C, IFNL3, LARS2, LAGE3, HS6ST1, H2AZ1, RRAGC, ZCCHC9, PWP1, HTATSF1, SLC38A2, DET1, KMT2D, MCRS1, GTF3C6, RARS2, NUBP2, MRPL51, CYFIP1, ZNF593, GLRX3, GGPS1, ZBTB35, DDX51, SASS6, RFWD3, SLX9, NFKBIE, ATXN10, NOL8, PTPN11, RAC3, MOB4, ITGB1, LIG3, DNAJB6, TLN1, EXOC2, VPS36, CFLAR, PDCD2, EMC3, CTU1, SLC25A5, UQCRB, ACSL3, CENPC, CTU2, DPY19L2, TEDC2, GCSH, ALDOC, ELP2, CENPT, UCHL5, MRPS9, ZC3H3, TKT, EXOC7, DOCK5, NDUFB9, ADSL, AK2, COPS4, COXFA4, CXXC1, MRPL43, IARS2, CS, HK2, C1D, RAB1B, FNBP4, POLR1E, DSN1, SMC6, MRPL9, CD2BP2, DNM1L, ARF6, RRP36, TIMM22, MIMS1, COX10, HSF1, CMTR1, EXOC8, C9orf78, EIF4H, RSPH9, E4F1, PABPC1, TTF2, SKIC8, BRD8, PPP1R2, PPIH, HAUS5, RXRA, AHCYL1, PPP4R2, GNB1L, EFR3A, UBAP1, PSTK, DNM2, CDC25B, PDZD4, ID1, VMA22, VMA12, EIF5A, SRC, CASC3, TTC7A, DHX36, TAF1A, PCYT1A, SRSF11, KIF20A, DDOST, COQ4, PTPMT1, BCAR1, GK, CRLS1, KIF22, ANLN, CCDC174, IPO13, MED12, MRGBP, WDR4, VEZF1, COQ2, KNL1, PTDSS1, NUP205, SEC61B, YEATS2, AFG3L2, SMARCB1, SHQ1, IPO11, ATP6V1C1, TMED10, LCE1B, ADAT3, IRF2BP2, MRPL23, ICE2, RRP7A, ISYNA1, CNOT9, CCAR1, MED21, HSP90B1, TARS2, NDUFAB1, GAR1, PRPF39, NDUFS1, MRPL35, SLC7A1, INO80B, NDUFA1, ARPC2, NSRP1, CDH1, KMT5B, HNRNPL, SPTLC1, CNOT2, KLHL11, ORC5, GSPT1, MAD2L1BP, VPS54, VDAC1, TADA1, TBL1XR1, WDR59, XRN2, NOP9, RRAGA, MRPS12, MYH9, C1QBP, STIL, MRPS18B, HINFP, TUBD1, KNTC1, TAF10, NDUFAF1, COX20, PMM2, PHF23, TADA3, SLC7A5, CHCHD1, NOL12, DPF2, NRBF2, CHMP5, POU5F1B, PXN, SEC62, BRK1, CENPN, DNLZ, CTDNEP1, VOPP1, RHEB, PPIA, MRPL24, GRWD1, PRRC2A, SKP2, INCENP, PPP1R1A, RNF4, STARD7, NISCH, DCTN4, SPRTN, COPG1, TBCA, POLG2, MRE11, TADA2A, ATP5ME, JMJD6, SNRNP40, VPS4B, SETDB1, NCAPD3, KANSL3, MT1E, SLC9B1, MRPL40, USE1, UTP3, CYB5B, CTNNA1, SUGT1, UBA3, CCNB1, PELO, AKIRIN1, IPPK, TIMCC, STXBP3, FAM133B, C3orf38, EIF2B1, PIGH, TSEN34, PPIL2, SRP72, DVL1, TSLIG3B, ADAT2, POLR2M, SHOC2, RBM10, ERCC6L, ATP6V1H, TUBB4B, NSMCE1, UBE2N, PDE4DIP, SNRNP48, DDX11, GET1, C19orf25, NIPBL, ADSS2, PTH2, TCEAL9, BARD1, ANKRD49, VPS72, VPS52, INTS6, NSMCE3, TOX4, BRD2, SUZ12, FAAP20, RPIA, RSAD1, KDM2A, FARS2, SNIP1, CPOX, DEPDC1, UBR4, ZNF285, SDHC, NUP54, MRPL46, UTP25, H2BC13, CTNNBL1, KAT5, PFAS, POLE3, SYNCRIP, SCFD1, POM121C, COX5A, SDC1, MOCS3, DUXA, MRPL17, MRPL15, SLC4A5, MRPL12, METAP1, EIF3L, AK4, PTPN23, GTF3C4, NCOA4, PTMS, PSPC1, HNRNPU, DKC1, CERS2, PGM3, PMVK, NSMCE2, ATF4, SCAP, TPRKB, PEX13, AIFM1, SLC39A7, DDX17, RHPN1, HAUS4, ANAPC15, TFRC, QRSL1, GEMIN8, VMP1, WTAP, HARS2, DRAP1, NOP10, MINDY2, PGS1, GRK2, ACTG1, TEAD3, CCDC12, MATR3, GTF2H4, POLRMT, CYP2A13, POLR3D, BRD4, HGS, DDX5, PPP1R10, TIMM29, NOL11, SLC35B1, TIPIN, HNRNPM, RPL22, DLG5, OSTC, UFSP2, SKA3, IMPDH2, ZBTB12, ELP3, NPEPPS, TRAF7, TUBG1, HNRNPH1, DROSHA, PGD, VCL, RAC1, MAD2L1, CDK6, TAF5, RBSN, PNISR, HDAC3, H2AC20, CBX1, ARL4D, DDX59, IST1, SLC2A1, KIF4A, PTP4A2, MAU2, CMIP, CWC25, DDN, ATP5PB, LCE3A, PDCD7, UBQLN4, METAP2, TSEN2, DCTN1, HAUS2, UNC45A, PDCD6IP, CAB39, LIN9, RASA4, INTS14, TAF5L, SHLD2, CCDC107, ORC6, DLD, EMC7, NUP155, CWF19L2, METTL14, RPS19BP1, MTPAP, TBCE, KIF2C, ARPP19, NDUFB6, AMD1, CDK5RAP3, GEMIN6, ERAL1, BTF3L4, SKA1, SARNP, WDR26, EHBP1L1, ITGAV, LCMT1, SPTLC2, ARPC4, RPL10, DNAAF10, RNASEK, ATP5MC1, ISCA2, URM1, DPM3, RAD17, BMS1, MRPL16, SEH1L, PKMYT1, EWSR1, NOL7, NDC1, LLPH, LYRM4, UBE2V1, COPE, ILF3, COX5B, XRCC3, FTSJ3, CCDC86, FEN1, HAUS7, TTI2, CENPE, ABHD11, FAM168A, YY1, RNF41, CCT8, C8orf33, DTYMK, THAP5, DDX6, LSM12, CWC22, UROD, ELP1, CYB5R4, KRAS, INTS10, EGFR, CFL1, PSMG2, COG8, ACTR2, HIGD2A, ING3, MTHFD1, TRIM28, GRSF1, UFL1, MRPL48, DIS3, ATP5MG, PTK2, EMC1, PDZK1, TRMT5, ISCA1, PRPF3, WDR12, NFE2L3, ASCC3, SRRM2, FOSL1, NDUFA11, KIF18B, H2BC8, GPI, TTF1, NDUFB3, WNK1, COX15, RABIF, VPS51, UBA2, COX7C, MRPL3, MRPL58, RAB7A, URB1, SNRPA, ZFX, DAXX, NAGLU, NPB, MGAT1, ANAPC13, MRPL53, SRPRB, MED29, UBE2S, CFDP1, UQCRFS1, POMP, RPTOR, PIK3C3, CEP55, DYNLL1, ATMIN, WDTC1, COASY, GOSR2, MAP3K11, GNAQ, CCNL1, NUP43, ZC3H10, EAF1, GALP, ZNHIT1, CHD8, DCLRE1B, USP19, OGDH, MRPL18, VTI1B, MYBL2, PPP1R11, SSB, SAE1, CDS2, SEPSECS, TFAP4, YPEL1, TRAF2, CTR9, MED25, PRR13, CRCT1, KLC2, RANBP2, STT3A, PGGT1B, H2AC12, WDR83, TMED2, XRCC2, KLF5, FERMT1, PLEKHM1, RCC1L, DNAJA3, FDX2, GGNBP2, CEP43, PDAP1, GTF2F1, MRPS35, TBL3, FAM32A, PIK3R4, NARS2, DNAJC11, TUFM, HAP1, PNO1, FERMT2, EIF5AL1, SOWAHC, FAF2, WBP1, CSDE1, TFB2M, BCLAF1, CAND1, DICER1, ANKRD17, CHTF8, FAM229A, URB2, BRCA1, LSM14A, MOG, EIF3M, SMNDC1, NHP2, PRDX2, RPL26L1, MRPL45, TRNT1, INHBE, BRI3, TAF1, GTF3C1, MMGT1, ACACA, NAF1, GLE1, YPEL5, SURF6, WDR7, CHTF18, TRMT6, GLRX5, VMA21, SLC3A2, FECH, COPS8, RMP24, POC1A, SAMM50, ZNHIT3, FNTA, MRPS25, VPS16, H2AC4, TRIAP1, FURIN, YARS2, RPE, MRPS16, MRPS15, POLR1D, SCG5, RAD51D, MRPL10, TARDBP, MRPL14, DDX21, KIF18A, CCND1, UTP14A, ATP5F1D, USP18, BORA, ATP6V0E1, PEX1, RPP38, EEF1B2, TEFM, STX4, PPP4C, KLF16, LEMD2, TAF8, HAUS3, PYROXD1, NUFIP1, ACTB, MRPL38, THRAP3, PSMB7, GABPA, ACTR3, CHD4, RPP40, TEDC1, EIF3H, SEPHS2, TOR2A, PIK3CA, GNA13, SGF29, PPY, FAR2, ACTR8, AFG2B, NDUFB8, CDC42, KCTD10, MRPS34, MLST8, INTS2, MVD, UBIAD1, CDC40, CSNK2B, PPA2, RDM1, PRKRIP1, TSLIG1, COX6B1, SNAPIN, LENG1, CENPL, VPS13D, PAF1, CPAMD8, TRA2B, MEX3A, RSRC2, NUCLEOLIN, GTF2A1, OXSM, COX17, RAD51C, CRK, BRMS1, HMGN2, PAXBP1, RAB18, ADRM1, ROMO1, MANF, COP1, THAP11, CDC26
Column: NIHMS2113382-supplement-2.xlsx-Sheet1-Supplementary_Table_1_List_of_recurrent_PDAC_targets

Genes (1102): CEACAM5, RPS15, ERN2, NDUFAF3, HLA-DQB2, ZNF408, GAPT, NOG, DUOX2, DNAJC30, ZBTB39, CLDN3, FGG, FFAR1, COMMD4, UBQLN2, IFT70A, CD248, HLA-B, TIMM8A, TIMP1, SCAMP3, RPL13, F2RL3, NAIF1, NKX2-3, CCL3L3, LRFN4, IGFL2, ALG2, PRR15L, C6orf15, PHLDA3, CCL22, LAMC2, RNASE7, ZPR1, TMEM106B, CDC20, MRPL53, CENPB, RPS28, RNPEPL1, HPDL, ISG20L2, RPL22L1, CEACAM6, CDK2AP2, SLFN13, RPL28, EXOC8, TIMM13, ZBTB6, PCDHB11, YDJC, CCNO, RPL29, CEBPG, MAZ, FUS, PET100, PSENEN, GPR65, NKX6-1, METTL18, ATF5, PCGF1, TOMM22, NAXE, TMT1B, HLA-G, DBNL, PCLAF, RPP25L, COL1A2, APOBEC1, MPLKIP, AIF1, SFR1, SPACA4, BORCS6, C8orf82, MSC, RNF26, GZMH, C11orf86, DAXX, PSMG3, EPPK1, KBTBD7, SDHAF1, PEX12, ZWINT, CD3D, CDKN2B, PIM3, RPL7L1, MTX1, PI3, GNAI3, RGS1, RBM8A, STRA6, CD24, TFPI2, TCN1, TBX6, SLC39A4, PLPP6, TINF2, LTB, FAU, ISCA2, PREB, TOE1, ARMCX3, DDIT4, B3GNT3, TAGLN2, TBL2, F2RL2, BCL10, TMEM92, NKX3-2, EIF1, UQCC4, TRMT112, NAPRT, RETN, NKX3-1, GJB4, LY6E, TOP2A, PRSS8, CCDC24, LCN2, MRFAP1L1, SPRR1A, FTL, PPP1R15B, ACTL10, TIMM17B, TFAM, THAP11, TMEM203, TLCD1, ADRA2A, CD1E, SRMS, MMP1, MMP11, SIGLEC14, TMEM134, SRD5A3, JAGN1, UBD, CXCL8, BCL2L15, NSMCE3, KCNE3, HINT2, GSPT2, DTX3L, PPP1R26, RPS23, ALYREF, ETV2, ARPC5, FZD5, GRWD1, SLC25A39, CCL5, B3GNT7, FGA, GCC1, CDX2, HYOU1, HNRNPA1, CXCR3, SPATA2L, ACP5, SPRR1B, TLCD2, BTG1, CHMP2A, LLPH, WDR83OS, PLK2, SLC34A2, KNOP1, JUNB, GPANK1, LPAR2, CHPF, CRISP3, B3GNT9, HSD3B7, SAMD1, DNASE2, KRT17, ONECUT3, GPR119, ZNF688, LSR, HMGB2, ADM2, EIF5AL1, GREM1, OGFR, LRRC15, ZSWIM1, UTP14C, CA9, HLA-A, IL2RG, BIRC7, CSTF2T, REPIN1, SEPHS2, SPRR3, HSD17B1, MAFB, ATP6V0B, OASL, PPP1R35, DMBT1, MYD88, TMC4, GSC, TIGD2, KRT19, IGFBP3, C16orf54, BST2, XIRP1, ZNF319, OCEL1, FUT6, LYPLA2, COX6B2, COL10A1, MKI67, RPL37, FKBPL, POP7, HMGN2, TMEM185B, ZG16B, KLHL9, SLC50A1, SERPINB1, BMP4, CMTR2, KCTD11, CGB8, TFF3, PSME1, EXOSC6, CEACAM7, SCT, SHISA2, DUSP6, RNASE2, SLC35A2, ZBTB12, HGH1, CLEC14A, RIPK3, CD52, ODAM, GLUD2, MRPS30, TRIM31, PRSS33, RNF113A, RPL12, SUCNR1, PPP1R3D, TNS4, ABHD15, FAM110C, REG4, RAB42, NUDT16L1, DDX41, MUC5AC, CYP2W1, RPL14, KRT6B, UBA52, UROD, DOLK, MUC3A, SOWAHD, KRT23, CSF2, GCNT3, RANGRF, GABRP, PCDHB12, MMP7, PIGO, CETN2, ZBTB33, TUSC1, RHOV, GPSM3, PCDHB14, MAGEH1, CYP2S1, FARSA, MSLN, SOCS3, ARMCX5, PRSS22, APCS, TFF2, TRADD, KRTCAP3, RPS17, ORMDL3, MRPL57, KLK8, NR1I2, GPX4, CLDN18, SLC10A5, CATSPERH, LAMTOR2, MST1R, EXOSC4, LST1, UBE2C, S100A8, CTSW, CD2BP2, GPX8, TPP1, INAFM1, RAB13, DPM3, HTR1D, LRG1, CHCHD1, MAP10, RPL41, CYB561A3, C1GALT1C1L, STOML2, MYEOV, CCL20, PLA2G2D, PLPP2, GALE, TRIM29, NFKBIE, MRPL17, C10orf95, C19orf33, TMEM129, VSIG1, SHMT2, KIF20A, ZNF576, TSPAN1, HSPA6, ATXN7L3B, PCDHB13, CRP, HLA-DPB1, RHOC, YIPF3, SACK1A, NAGS, YIF1A, ALDOA, LCMT2, GFER, ABT1, C2orf68, UBALD2, KRT15, FEN1, F8A1, OSM, IER3, GJD2, VPS18, PLAU, TMEM119, COL1A1, MLEC, MSL3B, CCR4, SERPINH1, CST2, RNF181, NUDT16, RFX5, IMP4, CLDN9, CMTM3, BCL6B, MRGBP, TMED9, PRSS21, OXLD1, PURB, MMP9, MRPS16, OAS3, TNFRSF4, TMED4, ELOF1, APOL6, BPIFB1, SLC75A1, ZNF669, CDC6, ROMO1, MRPS12, PCBP1, TMSB10, TMEM107, CRB3, MISP3, FJX1, CXCL3, SAT1, SLAMF9, NME3, COASY, ITPRIPL2, MGAT4B, CD1A, POP5, APLNR, APRT, TSEN34, TUG1, PYURF, GPX1, CCDC71, NUDCD2, TOR1B, POLE3, CXCR6, TSSC4, FDCSP, HLA-C, GBP5, CCNA2, SERPINB5, SOWAHC, C11orf68, NFKB2, RRAGA, OLFM4, TSPYL5, ZNF687, ARFRP1, HDHD3, MMP10, PSORS1C2, CXCL16, ENTPD2, SLC33A2, VPS28, CDT1, UBXN1, CXCL6, RNF39, MARCKSL1, CIB1, HEXIM1, BHLHE41, PPDPF, RPL23, OAS1, PHF23, SOCS1, SSNA1, DUSP4, HSPB9, MUC16, RNASE1, DUOXA2, CST1, EID2, IRF2BP1, TRIM28, OLR1, SFTA2, HSPA5, RIOX1, KCTD12, TMPRSS4, PDE12, SMIM15, TLR3, CPXM1, HCAR1, ADAM8, S100A14, PHLDA2, UBL4A, SLC6A14, AUP1, RPL18, IFIT5, RPL7A, RPS15A, FUT4, ATP6AP1, MZB1, ERLN, SLC30A1, RPS6, RASSF7, MUC13, KRT16, MARVELD3, S100A16, POLR3D, PGBD4, F2RL1, SOX4, ALPP, FOXQ1, ZNF830, CD7, TYMP, GZMB, UFSP1, CBX8, APEX2, TSLIG3B, GJB5, ARSD, NEU1, TAPBP, B2M, TRMT5, S100A6, FAM89B, MARCKS, IGFBP1, CCDC8, CCL4L2, BIRC5, C8orf48, CYTH2, PCDHB3, SIGMAR1, DIO3, SERPINA1, UBC, SERPINB3, TMEM86A, SERTAD3, STC1, DPM2, PTRHD1, MT2A, FZD1, ALG10B, CCL18, SLC39A7, PYGO2, FASTK, SDF2L1, RBM15, C1orf210, ARHGDIA, PRF1, RPL8, SFTPA2, DUSP23, HELZ2, PSPN, C6orf47, CCL2, FOSB, SPDYE3, IER2, JTB, OTUD1, HNRNPA1L2, C4BPB, KLK10, NUBP2, TPT1, IER5L, SF3B5, PSME2, STK16, C1QA, PNMA1, TUBB4B, KRT80, GPR84, POP4, LGALS4, MPZL2, CHCHD5, MAGEF1, MUC17, ZNHIT2, MUC5B, EID1, MRPL51, TM4SF1, POFUT4, HYAL2, TMEM176A, TSLIG3A, GPRC5A, OMP, IRAK1, INHBA, LRP10, MOGS, RAB29, MED11, C1orf35, FZD2, GJB3, GRN, GPAA1, TUFM, TP53RK, CD63, SAMD9, LY6D, ZBTB42, IFI27, DSG2, CST4, UCP2, ACTBL2, ARL11, BBS10, PPP1R14B, CBX4, CHPF2, FANCG, HLA-DQA2, WDR5B, HSPA1B, PLK3, CEBPA, SLC35B2, ZNHIT1, ZNF646, GPR35, KLHDC7A, NEK2, NOP56, HLA-DOA, CDKN2AIP, HS3ST1, HPS6, FRAT2, KRT8, CTLA4, AEBP1, CXCL9, SELPLG, MROH6, RGS16, TCEAL8, SLC61A1, SWSAP1, APH1A, TOR1AIP2, MRPL27, CTSE, SPN, RPL15, CITED4, SLC35A4, PSMB4, ZNF703, KRT6A, CCRL2, NR2C2AP, LIMD2, MFSD6L, TMEM256, APOBR, AP5S1, BAG5, GSTP1, CDH17, ZXDA, SMIM10L1, TRIM15, MRPS7, RNASE6, TBCC, MIA, ACOT4, LYZ, F5, CD79A, ZNF792, BLACAT1, EIF5, CALHM3, ALKBH7, ID1, CLDN7, CD207, TRIM11, GAPDH, LENG9, VSIG2, BANF1, TSR3, CEBPB, DNTTIP2, AGRN, MIF, ARL14, PCDHB16, CHST4, SOX9, CANT1, B3GALT6, BOLA2B, KRT7, PRAF2, LOC102723407, PDCD2, CCR5, CDC50B, OR2I1, HMGA1, TOR2A, C6orf120, RPUSD1, IFITM1, EMC10, KCNN4, SYNGR2, SLC6A20, CILP2, CLEC11A, SH3BGRL3, RPP25, TRAPPC2L, RBM15B, ZFP36L2, IRF2BPL, PCDHB7, TOR4A, C1QTNF6, AP5B1, FRAT1, LPCAT4, DKK1, RXFP4, VWA1, CSTB, COL3A1, KTI12, OSCAR, PF4, ISLR, HLA-E, MANF, HLA-DQB1, TRAPPC2B, FAM177B, TIGD6, CD14, KRT18, DERL3, TACSTD2, C1GALT1C1, EIF1AD, CXCL1, HLA-DRA, SYT8, HSPA1A, ZNF768, KIAA2013, GHDC, IRF7, BLOC1S4, VILL, TRAF4, MATN3, SERTAD1, COMP, LGALS3BP, GPBAR1, SELENOH, IER5, RPS8, CD93, NT5C, PSMB8, TCEAL9, C14orf119, SACK1H, METTL26, FGF19, NRM, BHLHE40, AGR2, MON1B, DHFR, PSCA, ZNF593, TMPRSS3, P2RY13, CUTA, C4orf46, MFAP2, CKS1B, BIRC3, FOXL1, HLA-DQA1, OAS2, LAMB3, TRAPPC1, ZMYND15, HMGB3, RAN, NPC1L1, LSM5, MIEN1, C19orf73, CIMAP1B, CCR2, CXCL5, FOS, TSTD1, CCL3, MRPS2, GBP4, ELMO3, DYRK2, SFN, CHRAC1, SIT1, PYCARD, ZDHHC12, ARL4A, ZNF629, C17orf107, APOL1, CFAP184, MMP14, CREB3L4, SMIM22, GLMP, RRS1, IRF2BP2, TIMM10B, POLL, ORMDL2, PLEKHN1, BUB3, SF3B4, PKP3, IGSF6, PHPT1, TBL3, TRMT10C, TREM2, PCDHB10, CH25H, RAP2B, CHMP1B, AMIGO2, SLC10A3, GBA1, ZC3H11A, COA4, TSLIG3C, FOXS1, MAD2L1, MUC4, LAD1, ZBTB3, TIPE2, RNF183, OST4, PDX1, CYBA, FCGR3A, MISP, MRPL41, IHH, ZNF469, JUND, PPP1R11, RANBP6, EPS8L3, TNFSF11, SCRN2, FKBP2, C9orf78, TRIAP1, NUDT18, TGOLN2, PAEP, CD151, MEPCE, UBB, TPI1, METTL1, RPS21, SFRP2, DNAJC22, ABHD11, TMEM167B, FUT2, COX7C, TWNK, HNRNPA0, CCNB1, TMEM115, CCDC71L, PADI1, TMSB4X, GPX2, SULT1C2, IRF1, CLDN23, UTP3, ZXDB, PRND, TMEM102, TXNDC17, LUM, PLAUR, MOCS3, MRPL55, HOXA13, TRIB1, UQCC3, PFN1, TM2D2, FAAP24, LRRC57, TMEM141, CTSB, MRPL40, TRIM56, SMG8, MYL12BP2, HSPA8, KRT5, HSBP1, VMO1, FKBP1C, RTP4, ECM1, ZNF526, PEX39, NCBP2, PIGM, PHLDA1, FOXA2, DDX28, PPY, SST, ZCCHC3, PIGR, MEX3A, RABGGTB, RFK, ARMCX6, SACK1E, ONECUT2, INTS5, ING1, TMEM158, PJA1, PTTG1, MEX3B, RIC8A, RRP8, PIGW, SLC35C1, GJB2, DPH2, NQO1, FOXJ1, CCL19, CTHRC1, FZD8, PCDHB9, MMP12, MDK, MCEMP1, PIGP, CHST14, ADO, TFF1, PSMA4, AQP5, SMCR8, MCTS2, CD1C, FANCF, PCDHB2, THBS1, ARF6, MXRA5, ARFIP2, LIF, FAM91A1, FUT3, ALDH3B1, CALR, TMUB2, EPOP, TPBG, B4GALT3, PABIR1, MUC1, JMJD8, TM4SF4, ADGRF1, TMUB1, CCL4, AURKAIP1, SOWAHB, HOXB5, C2CD4A, ZNF764, EBP, SSR4, PCDHB5, HFE, SRP14, SPINT1, SLC25A1, MRPL24, ZNF579, SHH, FAM111B, JMJD4, HDDC3, CAPS, KLHDC7B, UBXN10, PSMB10, CORO1B, RBM3, MRFAP1, NECTIN4, EIF5A, ZNF324B, ERCC5, MPEG1, ZBTB22, S100P, ELF3, TUBB, TIGD5, SPIN4, NKG7, ZBED2, NPM3, NIP7, APOBEC3C, CCR1, PRR15, SLC44A4, TNFRSF12A, FADD, SURF6, MARS2, ARL4C, PSAPL1, RPS27, CXCL10, SLC39A1, SRSF8, FAM50B, CXCR4, APEX1, IL23A, IFNE, GDPGP1, MRPS34, CABP4, WNT5A, NOP9, RPL23A, TMEM147, IFRD2, TMEM208, ZNF281, CGB5, RGP1, NOP10
Column: NIHMS2113382-supplement-3.xlsx-Sheet1-Supplementary_Table_2_PDAC_Enriched_Surfaceome_Gene_Expression

Paper: PMC12807561
